Paper: PMC10795830
Gene lists read by software from the paper's tables and supplementary files (Rummagene). Names were converted to human gene symbols, whatever the organism studied; row order is not kept.

Column: jciinsight-8-171417-s203.pdf-5-IL2
Genes (141): CCL22 PDGFD IFNG CERS1 XCL2 IL12A BMP4 GH1 TNFSF9 IFNL1 LTB IL22 CCL5 TAFA1 CD40LG IL23R CCL4 IL26 VEGFC TGFB2 IL27 IL1B CSF3 CCL23 IFNA2 TGFB1 FASLG CSF2 TXLNA VEGFA BMP3 IL12RB2 PDGFC BMP6 TNFSF8 TNFSF11 IL15 IL4 IFNA1 TNFSF13B IL10 TGFB3 PDGFA INHBA FGF2 CXCL10 CXCL9 SCYL3 CCL25 INHBE LIF IL16 SCYL2 IGF1 IL7 CSF1 VEGFB PF4 CCL18 TSC1 BMP7 GDF10 TGFA MIF CCL3L1 IL1RN CXCL11 IL13 FGF11 PDGFB IL18R1 TNFSF10 IL24 IL17C LTA CCL8 TAFA2 BMP8B CCL16 CCL11 TNF CXCL12 FGF22 CXCL16 TNFSF12 IL33 IL23A CD70 CXCL5 IL32 CCL19 FGF13 TNFSF13 CCL20 EBI3 TNFSF4 CXCL2 IL1A FGF18 SCYL1 HGF CLCF1 CXCL3 EDA CCL7 AMH SPP1 IL2RA FGF9 CCL17 XCL1 HBEGF GDF9 FGF23 CCL4L2 IL6 OSM GDF15 CCL28 CCL2 PF4V1 CCL3 TSLP CXCL8 TNFSF14 PPBP IL20 IL21 CCL27 FGF7 IFNW1 GDF7 IL12RB1 GDF11 CXCL1 FGF19 CXCL6 IFNB1 IL5 TPO IL18

Column: jciinsight-8-171417-s203.pdf-5-ABCA1
Genes (196): SLC31A1 EMP3 P2RY2 SEMA4D HPN CMKLR1 BST2 NFKBIA P2RX4 ATP2C1 IL15 IL10 IL1B TACR1 NPFFR2 PVR GNA15 CHST2 TLR3 APLNR HRH1 BEST1 CCL22 ABI1 EREG TLR1 ATP2A2 ROS1 IRF1 BDKRB1 IL7R IL2RB SGMS2 PROK2 SLC28A2 CYBB EBI3 TAPBP IL1A PSEN1 KIF1B IL4R MYC TLR2 KCNJ2 GP1BA IL10RA NMI RNF144B LCK TNFAIP6 SLC4A4 SLC7A2 ITGB8 F3 SLAMF1 CCL24 RHOG RGS1 ITGA5 ATP2B1 CD48 OSMR RTP4 CD40 SPHK1 CCL5 SERPINE1 CXCR6 MSR1 EIF2AK2 ADM LTA MARCO KCNMB2 IL6 SELENOS MXD1 RAF1 C5AR1 CXCL11 CSF1 LPAR1 CSF3R IL18 ITGB3 SLC1A2 LAMP3 OPRK1 ICAM4 ADGRE1 HAS2 IL18R1 CDKN1A MMP14 ICOSLG CLEC5A IL1R1 CXCL9 CALCRL GNAI3 NAMPT SLC7A1 FPR1 CD82 ICAM1 FZD5 P2RX7 IFITM1 SELE CXCL6 GPC3 LDLR OLR1 CCL17 C3AR1 NFKB1 SCARF1 KLF6 GPR183 TNFRSF1B HBEGF LIF CCL7 PCDH7 OSM HIF1A DCBLD2 RELA NOD2 RIPK2 SCN1B SLC31A2 NDP PTGER2 PTGIR IFNAR1 CD55 ACVR1B FFAR2 GCH1 TIMP1 MET CCRL2 LYN SELL IL15RA PDE4B PTPRE CXCL8 NLRP3 STAB1 IRF7 MEP1A PTGER4 ACVR2A PIK3R5 PLAUR CCL20 TNFSF10 TNFSF15 SRI CCL2 TACR3 CD69 ADRM1 GABBR1 KCNA3 IFNGR2 ADORA2B TNFRSF9 RASGRP1 CD70 AHR SLC11A2 CSF3 MEFV EDN1 CCR7 INHBA IL12B IRAK2 CD14 NMUR1 AQP9 LY6E CXCL10 BTG2 RGS16 LCP2 PTAFR CX3CL1 GPR132 IL18RAP AXL PDPN

Column: jciinsight-8-171417-s203.pdf-5-AKR1C3
Genes (57): CYP2C8 ALOX12 GGT7 EPHX2 GPX1 GPX2 PLA2G3 TBXAS1 GPX6 CYP2B6 PTGS1 PTGDS CYP2C9 GPX5 CYP4F2 CYP2U1 PLA2G2C GGT5 CYP2J2 GGT6 ALOX12B PLA2G1B PLA2G2A PLA2G4A JMJD7-PLA2G4B GPX4 PLA2G2E PLA2G10 CYP4A11 GPX7 CYP2E1 ALOX15B PLA2G12A ALOX15 PLA2G4E PLA2G4B CYP2C19 PLA2G12B PTGIS PLA2G2F PLA2G2D PTGS2 PTGES LTC4S CBR1 CYP4F3 CBR3 ALOX5 CYP2C18 GGT1 PLA2G5 LTA4H PTGES2 PLA2G6 GPX3 CYP4A22 HPGDS

Column: jciinsight-8-171417-s204.xlsx-Supplemental_Table_3-Supplemental_Table_3_A_gene_list_associated_with_cytokine_inflammatory_response_and_arachidonic_acid_pathway
Genes (142): BMP8B FGF22 TNFSF14 CCL11 IL23R LTA GDF15 CCL16 XCL1 HBEGF TAFA2 IL12RB2 CCL27 IL7 FGF23 CXCL2 VEGFC CXCL10 TNF FASLG GDF9 CXCL5 EBI3 EDA IFNA1 TGFB3 CSF1 CXCL8 IL33 TSC1 TNFSF9 FGF19 IL12A TNFSF13 IL2 HGF VEGFB TNFSF12 PF4 CD70 TNFSF11 IL12RB1 PPBP CCL25 IL2RA LIF FGF9 TNFSF13B IFNB1 FGF13 CCL3L1 AMH PDGFB TPO TSLP CCL2 CCL7 BMP7 PDGFA SCYL3 IL27 CCL3 CCL28 PDGFD BMP4 IGF1 TNFSF10 SCYL1 GDF7 CCL4L2 CCL4 CXCL9 IL26 LTB IL18R1 CSF3 IL22 SPP1 INHBE BMP3 IL10 CXCL1 IFNW1 CXCL11 IFNG IL1RN OSM TAFA1 GH1 IL23A CSF2 CCL20 IL20 IL17C IL4 TNFSF4 IL6 CXCL6 IFNA2 IL32 CCL18 TXLNA BMP6 SCYL2 IL1B TNFSF8 VEGFA CXCL3 FGF11 CLCF1 IL21 CERS1 IL15 PDGFC CCL19 IL5 TGFA CCL23 INHBA GDF11 CCL17 MIF FGF18 IL18 CD40LG XCL2 IFNL1 CXCL12 FGF7 CCL8 IL1A IL16 CXCL16 FGF2 IL24 CCL5 IL13 GDF10 PF4V1 TGFB1 TGFB2 CCL22

Column: jciinsight-8-171417-s204.xlsx-Supplemental_Table_3-Unnamed_1
Genes (200): APLNR SLAMF1 IRF1 TNFSF15 IRAK2 ACVR1B LCK NMI ABCA1 PTGIR PIK3R5 LY6E IL10 CXCR6 AHR CCL7 IL10RA KIF1B ICOSLG MEFV PDE4B IFNAR1 PROK2 PTPRE RGS16 PSEN1 RAF1 CD14 CCL17 C5AR1 STAB1 IFNGR2 EBI3 BDKRB1 LYN SLC1A2 OSMR LCP2 TACR1 IL15 BST2 ICAM1 PTGER2 RHOG SLC31A1 ADGRE1 SLC7A1 ICAM4 MSR1 CCL20 VIP SERPINE1 CCL5 CLEC5A ADM P2RX7 IFITM1 SLC31A2 ROS1 SPHK1 IL1B IL12B MXD1 ADORA2B GCH1 HPN AQP9 CD48 RTP4 CCRL2 TLR1 HRH1 HIF1A SLC7A2 NFKBIA CD55 GNA15 IL7R IL2RB EIF2AK2 GPR132 TNFRSF1B CMKLR1 LTA INHBA ACVR2A HBEGF OSM CALCRL FPR1 EMP3 CHST2 TNFSF10 MMP14 GPC3 DCBLD2 NMUR1 CSF1 CCR7 F3 KLF6 GABBR1 SLC11A2 SELL KCNA3 FZD5 LIF GNAI3 TAPBP ABI1 TNFAIP6 MARCO CD69 CDKN1A KCNJ2 TACR3 MEP1A TNFSF9 CXCL6 NDP IL4R CCL24 C3AR1 SCARF1 LPAR1 PVR RIPK2 NLRP3 P2RY2 PCDH7 TNFRSF9 ITGA5 TIMP1 CSF3 OPRK1 CYBB ADRM1 NAMPT SRI TLR3 PLAUR ATP2B1 NFKB1 RASGRP1 ITGB8 SLC4A4 NPFFR2 PDPN SELENOS CD82 GPR183 HAS2 ITGB3 LAMP3 IL18RAP OLR1 CD70 SEMA4D MET CXCL9 RELA TPBG NOD2 SLC28A2 BTG2 IL15RA RNF144B EREG SCN1B KCNMB2 EDN1 IL18R1 MYC IRF7 IL1R1 IL6 ATP2C1 CXCL8 IL18 ATP2A2 IL1A CX3CL1 PTGER4 LDLR GP1BA CXCL11 TLR2 AXL BEST1 CD40 RGS1 SELE CXCL10 PTAFR FFAR2 SGMS2 CSF3R P2RX4 CCL2 CCL22

Column: jciinsight-8-171417-s204.xlsx-Supplemental_Table_3-Unnamed_2
Genes (58): CYP2J2 GGT7 CYP4A22 JMJD7-PLA2G4B PLA2G10 PLA2G5 PLA2G4B CYP2E1 CYP2C9 GPX2 PLA2G4A GGT1 LTC4S GPX5 GPX7 CYP4F2 CYP4A11 GGT5 PTGS2 CBR3 CYP2B6 PLA2G2E GPX3 GPX6 ALOX15B PTGES PTGIS PLA2G6 PLA2G12B PLA2G3 CBR1 CYP2C19 PTGES2 EPHX2 GGT6 PLA2G1B GPX4 PLA2G2A PLA2G2D ALOX12 ALOX15 CYP2C8 PTGDS PLA2G12A PLA2G2C PTGS1 ALOX12B LTA4H TBXAS1 PLA2G4E GPX1 AKR1C3 CYP4F3 HPGDS CYP2U1 ALOX5 PLA2G2F CYP2C18
